Paper: PMC11145012
Source: Rummagene, which extracts columns of genes from supplementary tables. Genes are given as human symbols even where the study used another organism, and not in the table's order.

Column: oyae022.nxml-Table_2-ADO_mutation
Genes (5): BRAF, MET, EGFR, RET, ALK
